Paper: PMC12721125 (part 109 of 164)
Source: Rummagene, which extracts columns of genes from supplementary tables. Genes are given as human symbols even where the study used another organism, and not in the table's order.

Column: peerj-13-20467-s006.xlsx-c5_go_v2023_2_Hs_symbols-Unnamed_428
Genes (406): IRGM, IGF2BP2, H2BC21, DIP2A, DYM, ITGAM, RDH10, HAUS1, KNDC1, MYO5B, TCF15, MACROH2A2, DAB2, POU2AF3, CUL9, WDR75, NPHP4, DEFB1, FAM53A, OR2A12, WNK1, GIGYF2, IRAK3, MYF5, EDEM2, HOXD10, F12, PGAP6, IFNG, SYT7, PER2, SNX7, RPS19, TNNT1, ZNRF1, FASLG, OR1S1, SLC6A4, HNRNPD, PDLIM5, PDE4B, ZFP36, EFNB1, PLEKHA4, NDP, HESX1, OR8H3, GHSR, LITAF, DISC1, SPOCK2, DDAH2, TERB2, PSME3, PTPRF, HOXB13, TACR2, SOCS1, LRP5, DNAH3, PCDH11X, TMEM38A, HUS1, RUVBL1, SNX30, GRK2, YY1, EGFL6, KCNJ4, SORBS3, POGZ, DUSP10, TTLL4, NOP9, KIF4A, ESR2, YWHAB, NFATC1, NPC2, GSK3A, SPN, ELP4, MAFB, FBXO3, RRAS2, TCF7, HIF1A, SLC39A3, ITGA8, DRD1, SCN1A, RARG, GRM1, MBP, WASF2, UBE2I, LGALS9, STX4, H4C5, DEFB118, PC, PTPN6, LIPA, MSX1, GLB1, MBD4, LACRT, DGKK, USH1C, KDM1A, HTR3E, ODC1, NDUFS8, NR4A3, POU2AF1, ISL1, SLC27A4, PFN2, KCNB1, WNK2, CYB561A3, VGLL4, WIPF3, NUDT3, DUSP3, ZBED3, RING1, PKD2, LRG1, SEPTIN11, FGFR1, MCM4, OPRM1, FEZF2, STAM, TRPM4, MAGI2, MARCHF7, NPM1, SPRY2, PDGFA, PSMC1, VTI1B, HEY2, MBD3L2, DYNC1H1, LIMCH1, RAB26, MT-CO1, HOXC8, FBXO32, LMBRD1, MAPRE3, PPIL6, SPRY3, LILRA3, SQSTM1, MTOR, KHDC3L, SPX, SLCO1A2, SGTA, IL18, LRRC8A, PHF2, SP1, MGA, SEMA5B, NFATC4, PRKDC, MVB12B, SHH, MAP1B, LOC102724560, KRT84, UBB, PHF10, TFAP2A, FSCN2, PCSK6, SMG6, DNAI4, MAPK8IP2, TNFAIP6, SLC9B1, PRKRIP1, INHBA, FGR, RNF207, KIF26B, NTMT1, ZBTB1, PTRH2, GGT5, PLG, PIGF, RCHY1, TNF, MRGPRX2, GNAQ, MFHAS1, IDO1, SLCO4A1, PPP1R15A, SEZ6L, OR7C1, IGFBP1, SOSTDC1, MAP2K2, FOXRED1, OR9K2, PPP2R1A, LIPT2, RNF14, TTI1, SRPK1, SCNN1G, TAF11L12, STMP1, RASIP1, DBI, KIF22, VDR, GFUS, EFNB3, PCIF1, RAN, PCSK9, FZD9, VAV2, NMNAT1, RASA4, EMP2, OR6Q1, SLC1A1, SWAP70, ODAD3, DPEP2, LONP1, GDF15, FCGR1A, RANGRF, TRPV4, MYOZ1, RHBDD1, TMEM259, KIF20B, MEAF6, MET, WDR62, PMVK, S100A14, POU4F2, WDR54, CUL7, STK3, NDEL1, UBE2D3, KDM7A, SP100, SNCAIP, GPR135, LYN, LCN2, IL1A, JAG2, PARK7, LAMTOR3, ZP1, RNF31, HADHA, GOSR2, ITGBL1, FEM1B, EXOC3, TSSK2, EMC10, TP53, LYZ, GALR2, SLC26A3, PPP2CA, STAT5A, PNRC2, RRM2, FGD2, TRA2B, EYA4, POPDC2, LRP1, EFNA5, RNF121, LTA, INS, MEAK7, GNL3, SYDE1, SIN3A, DDX5, FGF21, GMNN, SLC12A7, NDUFAB1, LATS2, MECP2, PPP1R35, KRTAP20-1, PRLR, FOXJ2, RORA, HOXA2, DNAH1, WNT1, ZFYVE1, PPP1R1A, HSPD1, EPS8, SLC30A2, HDAC5, SLC13A5, H2AB3, NRP1, NPPA, SRSF4, FGF10, TPBG, FAT3, RPUSD4, HSPA1A, PTN, LGR6, YJU2B, SPI1, TMEM230, SRC, PTPN1, SAMHD1, SIRT7, NOS1, FGF22, IGFBP5, LRRK2, CRTC2, TASL, SLC4A8, ELOVL2, DNAJC13, ROBO1, GLUD1, IL4R, KDM6B, P2RX2, HPN, RBKS, HOXB7, SYCE1L, POU3F4, SLC25A14, DUSP7, IRF2BP1, SNX13, P2RX4, RUVBL2, KIF1A, UFM1, TRPC5, MICALL2, HTR2A, SYT1, GPR3, TPM3, FGF13, TEX264, SPRED1, FBN1, HDAC9, PEX10, EIF3K, EGFR, RNH1, KLK14, PHF5A, PAX5, KCNA3, SLC25A19, PTK2B, KIF14, POLR1H, FNDC4, IL36G, MRAS, SOCS2, TNFRSF11A, SYK, THRAP3, TM4SF5, HIGD2A, GPR22, ZNF345, NME4, TMEM165, DPY19L2, YPEL5, HNRNPU, EIF2B4, MEF2C

Column: peerj-13-20467-s006.xlsx-c5_go_v2023_2_Hs_symbols-Unnamed_429
Genes (414): FXYD1, SLC14A1, PDE12, NDNF, PPP1R2, POLR2G, WFS1, F2R, SPTB, S100A8, RRM2B, SMIM22, ZNF502, NME5, HOXD10, NDUFV1, POU3F3, SLC25A31, KIF1B, ZP2, PGBD5, PARL, SLC25A22, SYCE2, ORAI2, EDEM3, ENDOU, KPNA1, LITAFD, PDGFB, TMEM38B, UBE2D4, TTLL5, NUDT4, WDR90, SLC2A1, ODF1, SOCS5, POLDIP2, NPRL2, KDM3A, GLUD2, RNLS, RPE, ZFP36L1, OR1S2, HEY1, PDE4D, SEZ6L2, OXA1L, JAM2, PTPRS, SPATA2, ROBO2, HOXB8, TTI2, SENP3, SNCG, PRAP1, GRM5, SLC26A4, USP36, NTN1, F2, ITCH, SNX8, PCBD1, GDF2, SORBS2, IL36RN, HSPH1, HTR2B, HDGF, KLF2, TRPV5, FBXO38, SBF1, SPTA1, PTPN11, MED1, PSMG2, STAT1, KIF4B, EGR1, FFAR2, ZNF384, HSPA1B, ZMPSTE24, SIPA1L1, DDX50, OR5AC2, TOMM7, KIF15, ESRRA, PEX12, TRIP6, ITGB1, GRN, GNAI1, EGFR, NIN, SLC8A1, SPRY4, FFAR4, PLK2, MT-CO2, RNF122, MAFF, SPAG5, MAP2, PDCL3, KCNA4, KCNC1, FBXW11, MAK, EIF3L, KRT85, SCN1B, RPS21, OR8I2, NR0B1, OR7C2, ZBTB18, HECTD4, DNAH17, STAT6, LTF, INPP5D, H2AC1, RPS3, PTPRB, TRPM5, FGF22, PTPN1, LYN, RNF25, SLCO2B1, ZBP1, KLK15, PTK6, IFNGR1, CYB5R3, PKP1, DPEP3, SLC9B2, LMBR1L, SRPK2, NPC1, KIT, HOXA5, HEYL, ITK, KIF5A, MAP3K13, SH3GLB1, RELN, DLC1, POLR2I, HOXB2, MINK1, H2BC4, MYCBPAP, PPP1R9B, STOML2, RDH16, RAB27A, SARDH, PTPN23, RWDD1, MERTK, TMEM175, INHBB, TRPV2, MEAK7, HINT2, MTA1, IRF2BP2, RDH13, MCM6, TCIRG1, SPRED2, HUS1B, PPARA, MMP9, TAF11L13, FIZ1, MIB2, ZNRF4, FGF18, RNPS1, FOSL1, PQBP1, WNK3, PRCP, RASSF2, KDM8, TBK1, SEC61A1, RORC, SYDE2, SSTR4, SNX18, DNAH5, SOX10, GPAA1, ENSA, SYT11, LCP1, DAB2IP, OR6S1, NUBP1, NPM1, FGFR2, OR9Q1, SLC25A2, TMEM14B, HOXC9, SYT8, USH1G, TNFRSF1B, LIMS1, WNT10A, ZP3, NNT, NRXN1, IGFBP7, SMOC2, HCN1, ERBB2, GLT6D1, YWHAE, TLE1, DISC1, DCANP1, POU4F1, GPR65, IL5, SLC1A1, SLC30A5, PNKD, SLC1A2, IL6, LMTK2, FOXM1, SLC25A18, FBXL2, EIF2B5, NOVA1, SNX4, PRMT2, VAV3, WWTR1, INSR, TGFB1I1, PPP2R1A, OR2A14, PRLR, GGT6, RDX, PDPN, LRP4, TBC1D4, HDAC6, HOXD13, ITGA9, EOMES, HLA-DRB1, VEGFC, DYNC1I1, LAMTOR4, DNAJB13, WASF3, MARCHF8, NPAS4, RIT2, TP73, PXDN, USP44, MARCOL, VPS35, KCNB2, LILRA6, NFIB, XRN2, TEX2, MYO5C, H4C6, CUL9, FGF2, DNAJC5, CRY1, POU4F3, ZBTB7B, HAUS2, PSMC2, SYK, DRD2, KRTAP20-2, RASGRP1, PAX6, FGF23, NRCAM, SEMA6A, IFI16, PKD2L1, ELOVL3, FAM53B, PIGG, LARGE1, EMILIN1, IL18RAP, IGF2BP3, PCDH11Y, IGFBP2, HOXA1, GNB3, IL1B, DEFB119, IRAK4, PHF20, G6PD, MRNIP, SP7, EHHADH, P2RX3, DEFB103A, SRSF5, FGD5, CIMAP3, LTA, GNL3L, MRTFA, GOLPH3, FBXO31, RHBDF1, MAPT, MDFIC, TRPT1, CYB561D2, LIG3, LONP2, LPAR1, KIF23, GSK3B, LYZ, TPM4, HTT, FEM1C, DYNAP, WNT10B, GJA1, MBOAT1, TFIP11, MYOZ2, STAU2, GRK3, PIBF1, HRG, TCTN1, STK39, MGAT3, PEX10, RASA4B, EGR2, LGR4, HNRNPU, SIDT2, PLET1, MAGED1, LRRK2, TSSK4, DGKQ, NECAB2, UCN3, ITGB1BP1, SEPTIN12, SRC, SPINT2, PTRHD1, GIMAP7, M6PR, TNFRSF1A, DDB1, P2RX6, MYF6, GPR25, ZNF207, SMAP1, POPDC3, NPPC, GPR143, EXOC4, LRRC17, DVL1, KIAA0586, KCNJ5, LHX1, TOR1A, LAMP3, TMEM67, SYT10, KDM2A, MBD3L2B, GIPR, RTKN, MUSK, DUSP7, FECH, WLS, TNNT2, GAS6, FSCN3, PRKG1, EGF

Column: peerj-13-20467-s006.xlsx-c5_go_v2023_2_Hs_symbols-Unnamed_430
Genes (406): USP9X, HEPHL1, FERMT2, MAP3K5, SPN, SCN2A, HOXD3, TLE4, GPAT3, IL1B, MECOM, RHOA, LHX2, NR1H2, OR9Q2, MYO6, EGR2, EMILIN2, LZTS2, H2AC11, SASS6, ZP3, IFT122, RPS24, FGF3, SKIL, TRIM27, PKP3, FOXA2, ENG, SYT9, FEN1, SMCR8, IL5RA, MYO10, FUBP3, PPP2R1B, HELB, MAEA, SRPK3, GOLGA4, DACH1, STXBP1, TRRAP, HHEX, RCAN1, ODF2, HEY2, SLC2A2, DEFB103B, PRICKLE1, IGFBP3, P2RX4, SMAD1, ZNF395, DGKZ, EPC1, PLP1, XDH, TMOD3, MGAT4D, TRPM6, RTN4R, POU4F2, MAP2K1, TRAK1, DYNC1I2, MKNK1, GLUL, REM1, KLK2, DNAH6, DYNC2H1, MARVELD1, MSH2, LAMTOR5, ZRANB3, RASSF6, TAF11L14, PCDH12, PTPRJ, NRXN2, WRAP73, SNX9, GJA1, LYN, RNF4, SPINK1, TSSK6, DPY19L3, SRC, MBOAT2, SCAPER, HLA-F, NPR2, SOX17, STIL, GPR161, STAT3, HDAC7, FBXO45, PHF8, PHACTR1, EIF4A3, KLF4, KIF5B, DLG1, F2RL1, CYB5R4, SNX14, MSI1, MTOR, PIGH, GPD1L, HAUS3, LPL, IRAK3, SHANK2, GPR26, TNNT3, OTX2, EDN1, PRC1, NOD2, GSK3A, FKBP1A, IFI35, THAP7, ZW10, ROBO3, PUS1, FXYD2, DNAJC6, KIAA0753, PIK3CA, SYNGAP1, KIF1C, GOT1, STK11, DEFB121, MAFG, PSMC3, GAB1, SHROOM2, VPS4B, FGF1, MED25, MAGT1, PDGFB, HTT, NR1D1, PBX1, VEGFC, RNF123, DVL1, PARP1, SLC2A4, PADI2, SOCS6, PGLS, TMF1, YWHAG, PCBD2, ERBB4, POP1, KIF5A, KDM4D, ITGB1BP1, HOXB9, MYNN, GJA5, WNT3A, KCNJ6, LTBP2, LIMS1, GDF3, SREBF1, KIF18A, NECAP1, YIPF1, IREB2, FGL2, PDGFC, NR0B1, RET, LILRB1, NUBP2, SYK, TPBG, PRDX4, GUCA1ANB-GUCA1A, MEF2C, PLOD3, ZNF639, MYDGF, RAB27B, PTPN2, GPSM2, KDSR, SIN3A, WNK4, LDLRAP1, DRD3, ITGB1, HCN2, POU3F2, IL6ST, TRPV6, EIF3M, GSTA1, LY9, SLC9B2, SPTAN1, P2RY1, PPP1R2B, POLR2K, HSPA6, TNFSF11, MCPH1, UCP2, PDK1, OR8J1, HVCN1, PPARA, PRKCA, SETD2, NME6, FAM53C, RPS6KA3, FGR, SYCE3, LPCAT1, NUDC, LIMS2, TMEM179B, HK1, THRAP3, KREMEN1, GRK4, OR2A2, TAFA3, ESRRB, OR5AK2, SRSF6, HOXD1, PF4, DDIAS, FBXO38, TTK, HOXB3, FGF2, OR2A1, TRPV4, DNAH2, POU5F1, KIF24, WNT2, MT-CO3, SLC1A6, ZFAND5, SORCS2, PDE2A, SLC26A5, S100A9, TESPA1, PEX13, PKD2L2, RNF168, WNT11, SLC25A33, INPP5B, DVL2, SLC25A22, TEK, GRM6, NPFF, KCNA5, SLIT1, TAFA4, MED1, NUDT4B, KDM4C, MAP1B, TGFB1, H2BC6, SARS2, SPIDR, FER, RHOBTB3, KCNC2, MAIP1, OLIG2, DLAT, HP1BP3, PNLIP, DALRD3, ITGAD, TTLL6, SLC30A7, TNFSF13, NDRG2, SLC25A12, SOX11, CUZD1, LCK, SPTBN2, HOXD9, WNT10B, SLC17A3, TMSB4X, DDX51, PPARD, SYT11, NDUFV2, FGF23, RASAL1, RPEL1, IL20RA, DUSP16, POU4F1, MIA2, NR2F2, OR7D2, FBXO33, GPER1, EHD1, UBE2E1, GCG, PRSS48, LSM1, EGR1, MSRB1, FOXP1, PEX12, PRKG2, OR6T1, HYAL2, KCNC1, EGFR, SLCO3A1, PROX1, LMO1, SEMA6B, YBEY, MARCO, KRTAP20-3, HOATZ, GK, ZFPM1, JAM3, NOCT, RXRA, PTEN, PRNP, LRP1, MYPN, ZC3H12A, GLTP, ROCK1, JAG1, PYY, EHMT2, ZDHHC7, CRIPTO, CRYL1, H4C7, HSP90AA1, SH3TC2, SPRY2, RPL22, RB1, NOVA2, KRT86, SOAT1, PTPN9, PTPRD, SLC25A20, RFPL1, NRXN1, LONP1, GGT7, LRP8, MARCHF9, TOMM70, IHH, SPHK1, IGFBP5, LGR5, SNX7, NGEF, SEPTIN14, MBD3L3, SPAST, IRF2BPL, PUM2, UTP25, DPP10, IL4, TCAF2, IRF1, DNAL1, DENND10, FGF11, MKLN1, ELOVL4, EXOC5

Column: peerj-13-20467-s006.xlsx-c5_go_v2023_2_Hs_symbols-Unnamed_431
Genes (406): DHCR24, PDGFD, FGF4, FAM91A1, RNF6, RUFY1, MEF2A, MLEC, SOAT2, PRDM9, OR2A25, GPER1, NRXN3, SOX11, NDST1, RNF169, SLC25A27, FBXO7, MKNK2, WWTR1, PDE4A, SLC17A6, MT-CYB, MAD2L2, PPP1R35, NR1H4, PHOSPHO1, MIA3, PAK1, GLYAT, SLC25A46, LEP, OR8J2, KRT9, OSR1, ZNFX1, HSP90AB1, NRG1, CRIPTO3, NECAP2, IL10, DPP3, RXRB, HPCA, TTC12, PDGFRB, TPCN1, TMEM192, PTPN22, MDC1, NOD1, PHOX2B, EHBP1, LTBP4, SOX9, VKORC1, WNT2, KLK3, PSMC4, TOPBP1, LCN2, PIGK, LRP10, NAB2, SLC9C1, NUDT5, HCN3, LRRC4C, SORL1, PPARGC1B, PGP, SPIRE1, PTPRF, MAP6, LRRC19, NUDT21, ZC3HAV1, FGF3, DVL2, ITGAE, NRXN2, LIMK1, REN, CIMAP1A, HSPA8, PKDREJ, SIRT3, NR1D1, GRM7, LMO7, SLC2A8, TAFA5, SYT12, JUNB, MYOD1, IL6, ICAM1, PIK3R1, KRTAP20-4, UBD, NR1H3, GPC2, SPRY4, YWHAB, MAN1A1, ITGB2, IRF3, RFPL2, EIF4E, PLEKHN1, SELENOF, OR2A12, DRD4, SYCP1, LAPTM5, MGAT5, SYTL2, KHDC3L, DVL3, KIF5C, ZP4, SLC22A1, H2BC7, NDUFV3, KCNA6, RPS3, HOXD10, PLPP3, NPTN, EPN1, SCRIB, GPR18, SCN4B, PPP1R8, WNT11, LOXL3, MAD1L1, FAIM, HIC1, NAGLU, PCK1, GDF5, GK2, SPTB, NUF2, DENND5B, ELOVL5, PAFAH1B2, PTPRS, PTPRA, DLG2, SNX10, YWHAQ, IKBKE, GCK, SOX17, SHTN1, SEPTIN2, TMTC3, NGF, ENTREP1, GRK5, SORCS2, SEMA6C, PCDH15, OR6V1, ZWILCH, LYN, KCNC2, FLCN, SLC26A6, TARBP2, MAFK, ZFPM1, TRPM7, MSX1, LOX, P2RX5, YRDC, VPS11, MBD3L4, PRKCD, FXR1, SLC10A1, RPE, FGF12, EMP2, SLC30A8, LRIG2, EIF2A, RHO, LTBP3, DYNC1LI1, GLG1, HOXD4, HOXB4, HLA-G, SMAD2, FABP1, SRSF7, DEFB123, PNMT, KIF25, KIF18B, PTPRC, MAP2K2, RPS25, CRYM, DUSP19, POU4F2, POLR2L, TSKU, INSL3, UVRAG, ERBIN, STK3, ICE1, ESRRG, PSAP, PTPN11, KLF5, ENHO, HPRT1, RIPK2, EGR2, KDM5D, PIK3R6, FLOT1, HEYL, IFIH1, EXOC6, SPP1, LIN28A, FGF10, EI24, SV2A, ILRUN, DAG1, TFF2, YIPF2, NR1H2, TGFB1, MAFB, RELA, HK2, MSN, KIF5B, SCO2, IFT172, HAUS4, SCARA5, FOXP3, MYO1B, FGF21, METTL21C, SNX9, KLKB1, TOMM70, IREB2, LILRB2, GGTA1, KCNE1, SPTA1, IL23A, MARK2, PRKACA, MAP1LC3B, SREBF2, HOOK1, JAK1, FOXC2, TMF1, ZNF43, PICK1, PRSS50, GABPA, KIF20A, PRKCE, MSRB2, RASAL2, IRF1, EDNRA, MARVELD3, ROCK2, FXYD4, PUS10, SPI1, RPIA, SLC25A36, MAN2B1, GTF2I, TSEN15, H2AC12, STMP1, GPAT4, DDX52, MYO7A, CXCR5, TESK1, DYNC2LI1, GPX1, TRAK2, TSC1, DNAH7, FEZ1, FGF2, TSPAN13, DNAH5, RCC2, WIF1, SLC25A21, PCDH12, STAT5B, WNT3, TNFSF18, KIAA1217, KCNJ8, PROX1, SRCIN1, SRSF1, TAF11L2, SETMAR, FERMT2, NME7, NOX4, LHCGR, PRKX, CYBA, POU3F3, TNFSF4, PEX14, RNF125, SPTBN4, LARS1, MTREX, HUS1, DNHD1, GPR27, RAB27A, ITM2B, TM7SF2, EHMT2, DEFB104A, RAB2B, DDIT3, TRIOBP, L1CAM, PATL2, H4C8, P2RX3, TLE1, UNC13B, DPY19L4, ROBO4, SLC25A13, TICAM1, HERPUD1, HDAC9, PLXNA1, SOS1, RSAD2, TGFB3, TPPP, HOXD3, GPBAR1, PEX2, ZFYVE16, GPNMB, TPR, MATN1, KIAA1191, DAP3, PDK2, FKBP1B, PRDX2, IL7, GLYATL2, MBOAT7, OR7D4, VANGL2, DLD, ZNF16, GSTA2, RBCK1, EGR3, MED27, TTLL7, SMPD1, IGFBP4, UBE2E2, ZFP36L1, TAGAP, IBTK, FBXO38, HELT, SLIT2, IL1R1, EIF4G1, HOXC10, PPARG, GLI2, TBR1, SPATA4, NPM1, JMJD6, DNER

Column: peerj-13-20467-s006.xlsx-c5_go_v2023_2_Hs_symbols-Unnamed_432
Genes (404): NUMA1, GRB2, FXR2, SRCIN1, LATS1, NEB, TMUB1, SLC9C2, TSPO, SCGN, IGFBP5, DYNLT1, RAB3A, MAP4, LRP1, SEMA6D, HSPA2, SAMD4A, LTF, YIPF3, KCNA7, KCNK1, TASL, KANK1, TGFBR1, PIGL, DUSP2, POU5F1, NRDC, KIF5C, LOXL1, STK38, NECAB1, STING1, PCK2, OR5AL1, USP53, HCN4, MDM2, PPBP, KASH5, SLC17A7, DHCR7, PTPDC1, TICAM2, OR2A14, ZNF445, GADD45A, IL6R, GHITM, GPLD1, HEXB, TBC1D1, DNM2, IL1A, HOXD11, LIF, SYCP2, PLRG1, MSX2, GDF6, YWHAE, SPAG6, NME9, EIF3E, IRF4, RETN, HOXB5, MMS19, PRRC1, EIF4EBP2, RHOT1, OSTN, NR1H3, SIRT2, HSPD1, NEDD4, TGFB1, SLC22A2, HS6ST1, TOB2, LLPH, FLOT2, EPO, MAG, FES, KLHL3, MEF2C, HES1, KIF13A, ZNF385A, FBXW8, KCNE5, GRM8, SRPX, IGF1R, TNFSF4, FAIM2, MLKL, FHIT, IRGM, FZD8, VPS4A, TRAPPC1, DYNAP, LOXL3, PRKACB, SEPTIN3, PLA2G3, HKDC1, NDUFS3, TTC21A, PTPRF, HLX, TESPA1, IRF2BP2, LYN, SMTNL1, SLC10A2, NTF3, TRAPPC12, LIN28B, PRSS51, DYNC1LI2, FOXF1, HAUS5, HOOK2, IRF7, RNF139, RAB33B, HOXD8, ZNF106, ERC1, ZCCHC3, MATN2, PGAP2, KCNC3, OR2A4, MYOG, SLC26A7, NTAN1, ENPP1, RPS6KA2, LRP12, MT-ND1, EIF2AK4, HGF, NGFR, SCN5A, SPIRE2, PPP1R3A, KMO, LEF1, GM2A, FGF4, YTHDF2, FADD, PHLPP1, MCRS1, GRK6, H2BC8, IL26, KIF22, UGT8, LEPROT, WLS, RPS27, LETM1, FKBP8, OR6X1, RUNDC3A, DVL3, PTPN6, SRSF8, INAVA, POLR3K, CRYZL1, MAP1A, METTL1, SETX, TMC6, EHD1, LILRB3, MAX, PDE4B, RPS6, JAK2, DERL2, RAB10, VMA12, RFPL3, SPG11, SLC25A28, STUB1, H4C9, RPTOR, SYTL3, TP53BP1, PEX16, GGTLC1, SLC30A10, NSF, MTOR, KIF20A, NPM3, SPEF1, RBM10, RPEL1, PRICKLE1, DAPK2, SMAD3, SPTBN1, SLC25A4, HGS, FBXW7, NR4A1, DLST, STK4, RNF126, PICALM, PRKD1, LAS1L, P2RX7, ODF4, SRSF10, HIC2, ICOS, H2AC13, MCCC2, SYT13, EPGN, OR7E24, NPM1, PAFAH1B3, PNPLA2, WNT3, SLC25A23, PCDH17, PTPRE, PRKCA, IFNG, SLC35D3, DPP4, GPC3, RHOJ, MAK, GPR132, TPCN2, OR8J3, DNAH7, IL7R, FRMD7, PTPRH, EIF2AK2, RASAL3, TAF11L3, SDHAF1, SDCBP, QRFP, WNK4, MGARP, GPER1, TSEN2, YAP1, GYS1, SLC30A9, TP53, IL10, MAGEA2, TAB1, SYK, PUM2, PRELID1, TRAK1, TDRD1, NR1D1, NBN, SOX18, CYLD, ESX1, MUC1, FGF13, KIF20B, PPARGC1B, PHF23, STAT6, KIF18A, HYAL2, MYO1E, TGFBR2, FGF23, ZFYVE26, SORCS3, INSR, FGF5, PIH1D1, TRPM8, PLVAP, SPX, HPN, VPS13A, EHMT2, DEFB124, GSTK1, RXRG, PALM, PSMC5, SLC25A22, SPPL2A, LYST, RNF2, SRC, PLP2, ITGAL, SIAH2, GLYATL1, ZFPM2, IFNB1, MAS1, NR1I2, DDIT4, RORA, EXOC6B, SORBS3, MYO7B, SORT1, SOX9, PSAPL1, DRD5, SMPD3, PDPK1, PCID2, PJA2, YWHAZ, UBE2E3, LRRC32, FBXO39, GPD1, GLI3, LRRK2, FBXO22, GPR3, MAPK11, DNAH8, RTN4, SORBS2, PI3, HOXC11, DNM1, SEMG1, RFFL, PDGFRA, SLC9A6, TUBB2B, LAMA2, TRPV4, UBE2C, VASH1, ITSN1, CYBRD1, THBS1, GPR61, NOD2, KLK4, PCDH8, SIRT4, DLG3, POU6F1, MAP3K13, ICE2, IL33R, MBD3L5, NUDT7, TLE2, GLI1, DEFB104B, ITGB3, KLRG1, KRTAP21-1, TTLL8, PUS3, WNT3A, GK5, EEF1E1, RPL24, MICAL1, EIF5, DPYD, DDX53, MAN2B2, SOS2, P2RX4, PLXNB2, FGF7, ELOVL6, TARBP2, KIFBP, PDK3, FGF16, WASHC1, ENG, KIF26A, DAPK1, ZZZ3

Column: peerj-13-20467-s006.xlsx-c5_go_v2023_2_Hs_symbols-Unnamed_433
Genes (408): VPS13C, GDF7, SIRT2, CS, TSEN34, IBTK, ZDHHC1, SPAG9, RPIA, RNF14, PSEN1, PTPRJ, SDE2, DYNAP, EIF1, TRAPPC10, MAP2K6, DPP6, DYNLL1, FN1, KCNC4, MANBA, HMOX1, FCER1A, TGFB2, KANK2, LEP, MECP2, TRAF2, SDHAF2, SLC35D3, KLK5, INS, SPNS1, MAPK15, CYP11B1, SLC17A8, IRF7, ENSA, LRRC8A, FGF17, PXN, SOX7, MAGEA2B, PDK2, RPS6KA5, NTRK1, LOXL2, MTPN, NEDD4L, SLC31A1, SAMD4B, MT-ND2, TPM1, SLC10A3, IL36R, PACSIN1, SLC22A3, HSPA5, PTPRS, TBK1, GSTM3, EHD3, DNM1L, IK, SIRT6, IL34, KIF26B, PTPRC, ITGAM, PHLPP2, PPP2R3C, PSMD10, FKTN, PRNP, PRKD2, LRRK2, NR4A2, LRP1B, STX1A, IL13, SCN7A, KIF15, DDX54, PRKCA, S100A14, TP53, PIGM, HES2, MMD, SMAD5, PCGF2, NR2C1, ELOVL7, GPR15LG, RSAD2, MNAT1, VCP, HOOK3, EPO, MEIS2, DNAH8, SPPL2B, RFPL4A, GPR31, MMP14, ENO1, DAPK2, GPR62, STYXL1, GLI3, VASH2, MYO1G, TNIP1, YKT6, PCSK9, TRDN, HHEX, HRAS, DMAC1, LITAF, RNF128, MCEE, MUS81, SUPT6H, ZMYND10, HSP90AA1, MTSS1, SYTL4, TSLIG1, DSG1, MATN3, PRKACA, VCL, UBE2F, IGF2BP1, OR2A2, VPS4B, METTL18, SEMA7A, MTA3, EBAG9, THEMIS, FLRT3, NIBAN2, GNB3, PRP4K, LAMP5, EIF4A3, STAM, TEK, FERD3L, LUC7L, RHOT2, ZIC3, PDE4C, RAB11A, SPAG5, ZNF675, PLCE1, OR2A42, ICOSLG, KIRREL3, ZNF592, GABBR1, RGS14, MAGED1, GLYATL1B, DAPK3, SLIT1, LHCGR, RPL23, PID1, OR7G1, TIFAB, YWHAG, LST1, TIGAR, GRK7, NDUFS4, MYPOP, DNAH9, WASL, ERC2, KIF20B, MIF, PPIL1, ILDR2, TTLL9, HFE, DNM3, OOSP2, NCF1, GJA1, GPNMB, FYN, KIF6, IFNG, SLC26A8, SRSF9, TIFA, PPARA, MBTD1, NECAB2, WNT3A, HOXB6, KCNAB1, FGFR1, RBM5, SLC34A1, IRF8, IGFBP6, PDZK1, FGF6, IRS1, KL, PODXL, EPOR, LEO1, PRSS53, KRTAP21-2, DUSP22, TFE3, STMP1, TAOK1, PSMC6, ZFYVE21, LMX1A, FLNA, RYR1, KCNK2, PGAP3, NUDT8, TDRD5, RASGRP3, NTF3, NR3C1, JAK1, SEPTIN4, MDM2, KLK3, MAD2L2, PPM1E, FGF14, PHRF1, NPC1, ITK, QARS1, TREM2, GGTLC2, RYR2, GLMN, SQSTM1, IL12A, EIF2B1, KAT5, HAMP, SPTBN2, SNAP91, RGS2, PDGFRB, HDAC2, SLC51B, STX18, TAF11L4, EXOC7, H2AC15, KIN, RPS28, KCNH2, DERL3, RNF20, MAP6, GRHL3, TLE3, HMGB1, NMRK1, SPTA1, SRSF12, GPER1, SRGAP2, GAL, RING1, LPXN, NSFL1C, M6PR, IL1B, KIF21A, ZFYVE28, MAZ, MICAL3, SCAI, FOXM1, PRKCQ, DEFB105A, SLCO1A2, TMUB2, TMC8, FBXO4, PTCH1, PPBP, FHDC1, OR5AN1, P2RY6, RAB3A, OVOL2, PLXND1, LRP2, PPP1R3B, HAUS6, LILRB4, FAF1, SYCP2L, HPSE, L2HGDH, PKHD1L1, CYP1A1, HOXD12, SF3B3, FAM3A, SLC25A23, PEX19, KNG1, FRS2, SAMHD1, NR1H4, DYNC2H1, HUWE1, MME, HIF1A, DLG4, RAB21, PKN1, SLC25A24, SPAAR, PTPN23, PIK3CA, XBP1, FGF1, SOX8, DEFB125, OR8K1, SYT4, LCP1, DRG1, ST3GAL4, FGF5, GRPR, LIMK2, RABEP1, EIF6, MYO9A, UBASH3B, HOXC4, SRC, EIF2AK4, PALMD, EEF2K, TRPV1, PRKCD, FGFR2, TPD52L1, INTS13, NUP62, TBC1D10A, GLA, MEN1, FBXO7, GPR37, HOXD9, IRF4, TSC1, XPC, SPECC1, HAND1, IFT56, MAVS, PNLDC1, SMURF1, OR6Y1, TWF1, STXBP4, PANK1, SLC25A46, MAPK12, PDK4, WNK1, ETAA1, ZNF473, NRDE2, NRCAM, SPI1, JAM2, IL6ST, DHDDS, PNPLA4, SCRIB, LGALS3, CDC50A, SLC25A3, DDR2, MAPK14, SEMG2, UBE2E2, SYT15, RAC1, PCDH18, NEBL

Column: peerj-13-20467-s006.xlsx-c5_go_v2023_2_Hs_symbols-Unnamed_434
Genes (399): GPRC5A, HVCN1, SYT17, GABBR2, MAPK15, PNN, TLR2, PTK2B, SPINK5, HOXA7, PRPH2, GPR3, GPR32, IL7, KIF27, NECAB3, DLG5, DRG2, NEU3, RAB11A, STOML2, SARM1, TP53BP1, PLD1, LRP2, WDR1, LRRK2, LDLR, HRH1, RPS6, VEGFA, QRFPR, ZC3H10, TMEM45B, RPTOR, SRC, SPEF1, LIN28A, KCNIP2, OR7A10, KIF17, DNMBP, H2AC16, MIDN, HSP90AB1, ROM1, JAK2, PKM, FHL5, MYADM, IFNK, NIN, DPP7, TAF11L6, MTSS1, SRD5A1, ZBED3, RNF13, FGF18, LTA, PPP1CA, HMGCR, OR5AP2, MT-ND3, SAMHD1, NPM1, SYTL5, ZNF185, KCNAB2, RGS4, TSEN54, SLC39A14, VPS13D, PGAP4, IRS2, TPM2, SUMO1, TDRD6, PTPRO, MEN1, QRSL1, LZTS1, PLA2G10, RTN4, KATNAL1, PPP1R9B, MPP2, SLC16A1, IPO5, GJA4, TTC17, NR4A3, ZFYVE9, RAB33B, SSU72, ZNRF1, SLC25A5, TPR, GNPAT, PCDH8, MAP1LC3A, HIF3A, XRCC1, RAF1, TREM2, NTRK2, ZDHHC11, SLC31A2, GPSM1, TEC, METTL22, TNIP2, FES, TFRC, KIT, RFPL4AL1, IRGM, NTF4, TFPI, IMP3, WAPL, SEPTIN12, KIF22, EIF2B2, MATR3, TAF7, SMAD7, WNT4, PEX2, PCSK5, PHOSPHO1, MELK, STAT5B, CYP11B2, SF3B5, SNAPIN, NCKAP1L, PPARD, STAM2, LRFN3, GDI1, EIF4E, PPP1R13L, TLE4, SSBP1, HAUS7, GGTLC3, MAPRE1, EPPIN, MDM4, TUBA1A, TRH, PRKDC, DDRGK1, PNPO, TRAF3IP2, FGF7, GZF1, ILK, TRAPPC11, EIF2D, PRODH, TTK, MPDZ, KLK6, IRF7, HMGB1, PRKCD, GPLD1, KANK3, FLCN, HES5, SYCP3, HSPD1, SPTBN4, SLC26A5, REST, MALT1, LIG4, VAX2, FBXO44, PANK3, ECE2, PPP1CC, SPNS2, MYO9B, NTRK1, NMRK2, DHH, HHIP, TAOK2, PTPRM, DEFB105B, CYP26B1, ETS1, GRM1, RYR2, SLC1A1, HOXB7, SLCO1B1, FCER1G, OR7G2, PSKH1, PELO, DYNC2I1, SLC4A1, SYK, PCSK9, XRCC2, SPAST, ISCU, PDGFRL, MAPK14, MFAP3, ENPP4, DYRK1A, SPTAN1, SKOR1, PTTG1IP, FMN2, LDB3, GLUL, OR8K3, PRKACB, FBXW11, SLIT2, SRGAP2, KIF21B, ZNF48, LILRB5, SLC26A9, RABEP2, KCNK6, TMEM39A, LGALS3, MTBP, IQCF1, EXOC3, FSCN1, KLF4, PER1, DDX55, SLC7A11, IL12B, ZMPSTE24, THOC5, DMAC2L, ELAPOR2, GLIS2, DNAI1, GLB1, SOX9, LITAFD, FHL2, UFL1, PKN1, EIF1B, TRPV2, FGF6, OR2A5, SPG21, FOXO1, LHCGR, LOXL3, DAPK3, PEX5, EIF5A, S100A1, PPP3CA, NUDT9, TRIM11, LIME1, MEF2C, MYOF, IGSF1, EXOC8, FAIM, RNF144A, ELAVL1, TWF2, HOXC5, PRSS54, IFNA1, ECM1, RCVRN, MAFA, FNDC5, KRAS, PTEN, KCND1, LPAR3, PIGN, PDK4, NUP155, HOXD13, EEPD1, IL1RN, PSMD1, FMR1, IL2, HAND2, HAVCR2, RUNX1, HPX, RAB11B, MZF1, DBH, KRTAP21-3, KIF7, TIGAR, UBQLN1, SLC29A1, ITGAV, PPP1R3C, SULF1, FAM89B, SRF, RAB3B, FZD3, MAPK11, SRGAP2C, THBS1, POSTN, MMD2, LST1, MINAR1, GPM6A, MAGI2, FGF10, STX7, NSA2, LACC1, CSAD, PCDH19, HIF1A, PAEP, FGF19, MUTYH, HRAS, JAM3, NEFL, SETMAR, DEFB126, SDCBP, GRID2, TBC1D10B, RNF4, PML, SERPINF1, RIOK2, RPS3, RGS2, ID2, SEPTIN5, PAFAH1B1, DUSP26, SDHAF3, SLC10A4, GLYATL2, TMEM109, IL1B, MORF4L1, PDE4D, GRXCR1, MDH1, WNK2, NRP1, MECOM, DGKD, PSRC1, NEO1, DNM2, HDAC5, GPR84, NUP93, DSG2, SLC25A24, NUSAP1, TNFAIP1, HSBP1, OR7C1, FGFR2, IRX1, SCNN1A, UBE2G1, SRSF5, KPNA6, EPGN, EMC1, PIAS1, MAGEC2, MCM2, SLC25A37, IL6, OR2A25, SPART, NR3C1, LYN, GAS6

Column: peerj-13-20467-s006.xlsx-c5_go_v2023_2_Hs_symbols-Unnamed_435
Genes (398): LGMN, PCDH20, FBXO45, ITCH, SYT2, KRIT1, SNTA1, SLIT3, WHAMM, KLK7, WASHC5, MBP, PSKH2, ELAVL4, NEDD9, LGI1, LRP3, IRAK1, TSSC4, LMO7, SRD5A2, NTRK1, WNT1, KRT1, RACK1, LRSAM1, TESPA1, KANK4, SFPQ, TAF1L, NTRK2, GMPS, DYRK1B, RNF8, PRDX2, NSG1, TRIM32, SSU72L1, KIF18A, EMC10, RYR3, PTEN, TRIM28, SEPTIN6, PRSS12, TEC, TLR9, HJV, PPP1R3D, PAPSS1, FGFR3, TIRAP, IPO7, MAGI2, DOCK10, DMGDH, JAML, KLF2, TAOK3, PLAT, NCF1, RHOH, IL13, PPARG, JTB, ECPAS, THBS4, ZDHHC12, HSF1, DTNBP1, KCNAB3, GPR65, HOXB8, FLOT1, MFHAS1, ZC3H12A, GPHRA, EPYC, RAB3C, PHB2, GRM2, HYAL3, GRAMD1A, DARS1, MPP7, SGSM3, LTB, EZH2, HRAS, LBR, TMEM120A, PON1, ZC3H7A, SLC30A1, HCK, PDE4B, EXOC4, TBC1D10C, ETS2, ECSIT, GABRA1, ITGAV, FHL3, KLHDC3, DEFB127, MAD2L2, RUNX2, VEGFA, SLC29A4, SPTBN2, SLC28A1, GLCE, ST18, SH2B1, MOCS3, PCSK1, DGKQ, STAT3, EPHA4, KCND2, MDH1B, FGF7, PPP1CB, FGF19, ELN, MAPK8, SPN, TTLL1, EIF2B3, TDRD7, IL20, MYCL, ITGAX, HTRA2, TGFB1, CYP27B1, STX8, GDNF, NPRL2, HDAC6, NUP93, IRX2, HAS2, PRKDC, SLC25A4, PIGO, PER1, SLCO1B3, PPM1F, MAPK9, MLST8, RNF130, ZMPSTE24, IDO1, FN1, SULF1, DUSP29, FAIM2, HSPA1A, SPEF1, NTRK3, DNAI2, PTPRO, ORC4, IFNL1, MIF, RPTOR, PLA2G2A, FZD4, KIF9, TMOD1, LZTS3, IFNA10, DDX56, PPP3R1, PAF1, PUM2, LY6D, OR2A7, PDE9A, NAE1, MRPL12, HMOX1, RAD1, MAK, MCM3AP, NFKB1, PRKAR1A, GPR155, ZYX, FSHB, SLC25A6, PFDN1, SDCCAG8, TUBA1B, IL2, VPS25, GNAI2, ILK, FMR1, PRSS56, RAB10, SMPD3, FGF16, GPSM2, SCN10A, SLC25A25, IL1RAPL2, GJA5, IL12A, EIF4ENIF1, H2AC17, MECP2, VMP1, SLC8B1, HES6, NSRP1, FGF8, HNF1B, MUC1, OR2A4, DHRS11, GNA13, HOXC6, SGPL1, KLF9, KIF23, LRRC32, RTN4R, GATA1, NR5A2, MT-ND4, LRP12, SDHA, NOL9, ISG15, SPTBN5, GIGYF2, HIF1A, RET, SPTB, NKX2-1, ZNF689, KCNE1, EIF4EBP2, WNT7A, TP53BP2, IRF8, IL7R, DDX19A, PRM1, HINFP, RPS7, FCER2, IMP4, DYNC2I2, OR7G3, WNT5A, UBE2G2, NES, UIMC1, FNIP1, HAUS8, OR5AR1, LOXL4, FGF2, ZNF484, DPP8, QTRT1, GRXCR2, DLL1, EPS8L1, POLE3, SWAP70, ELANE, PTGFRN, FBXW7, LILRB4, TLE5, PI4K2A, TNIP3, PHOSPHO2, PNPT1, TTC8, TRAF6, PEX26, PSMD10, TRPV3, MORF4L2, UBR3, METTL5, HOXD3, MAP3K7, MERTK, TMEM59, DCC, QRICH2, NR4A2, TNF, KCNMA1, PDCD6, OR7A17, NRP2, SPG11, PAK1, GPRC5B, RAB11FIP2, TOPORS, OARD1, SRGN, GRIK5, SLC9A8, PPP3CB, TPRA1, RGMA, PIAS2, EIF2A, NACC1, TACR1, MPZ, MYADM, MARK4, REG1A, LIME1, SPHK1, FEV, CSGALNACT1, HSBP1, KIF22, FANCB, PDSS1, RASA3, RFC1, SLC1A4, PDK2, FOXP1, LMCD1, LDLR, MAOB, ROR1, RNF144B, PODXL, RANGAP1, MAP1LC3B, DNM3, NEURL1B, EFHD1, SEPTIN14, HARS1, RHOA, GPAA1, RIPOR1, OBSL1, TPM3, PLEK2, SCARA3, OR8K5, SPNS3, ULK1, PRSS55, MYC, TAF11L7, SOFU1, HPN, HAND1, XRCC5, ENPP7, SLC10A5, MEPCE, SLC12A2, TARBP2, PRR5L, JAK3, DEFB106A, TGFB2, SULF2, TRPC1, DSE, NEURL1, SLC9A1, KCNJ2, TRAPPC12, SARM1, LRRC26, SNCA, DRC9, KRTAP22-1, HTR3B, SLC34A1, SRSF6, SDHAF4, MAPK14, FHOD1, SCNN1B, PLAA, NRG1, RUBCNL, SLC16A10

Column: peerj-13-20467-s006.xlsx-c5_go_v2023_2_Hs_symbols-Unnamed_436
Genes (396): NTRK2, VPS35, IL9R, HOXB9, TERF1, PYCARD, PIGP, OCRL, VPS28, FCGR1A, FGF8, MEPE, SGCA, TPM4, LIMA1, SPNS2, STAT6, HSPA1B, LHFPL4, EIF2B4, EIF4G1, THBD, TTF2, TRPV4, LYN, PRKACA, MYBPC3, USP17L2, LZTR1, TBX1, TUBA1C, SRPX2, EZR, LOXL3, PLEC, PRKAA1, SLC30A9, TOMM70, EIF2S1, GPR33, SCGB1A1, FZD5, GABRA2, MT-ND4L, RUNX3, ECT2, RAB13, RNF133, PRKN, EXT1, ZC3H7B, GNPAT, SPTBN5, PPP1R3E, SCIMP, GATA2, IL12B, TP73, KCNB1, TOR1A, NEUROG1, KRTAP22-2, DOC2A, FNBP1, MDH2, SLC30A10, NVL, REG3A, XRCC6, PCSK2, FOS, SLC12A5, ULK2, OGDH, MB, RMDN1, PRDM2, IFI35, FIGLA, GPAM, KLK8, LRGUK, SPTBN1, IFRD1, SCO2, FOXF2, SEPTIN2, PCDH7, HOXA7, MIDN, RAB3D, KIF25, KCND3, MACF1, TECPR1, OR8S1, PFDN2, HDAC9, PPARD, HSD17B8, IRF1, FHL5, MIIP, SAFB, SSH1, SLC2A1, GLTP, ETV1, EPHA7, MET, MUS81, MED1, PPHLN1, THEMIS, IFNA13, NKX2-5, NPRL3, STAP1, PDLIM4, OR5AS1, RAD17, KLRC4-KLRK1, GLA, DPP9, OR2A42, LRRC38, MAPKAPK2, DYNC2LI1, NSF, TMBIM6, WWP2, RFPL1, GPRC5A, ZFYVE28, KRT16, PRM2, ELOB, INAVA, PDGFB, WNT10A, PER2, PEX3, SLC34A2, PPP1CC, PRSS3, PRTFDC1, LHX3, FBXO48, HK1, TMEM131L, RIMS1, PTK2, IL33, MID1, DSEL, SSU72L2, KDR, WNT7B, CYP39A1, ISG15, SYT3, KIFAP3, LNPEP, SLITRK1, SLC1A5, ZNF485, PRDM1, GPR173, TDRD12, RHBDD3, FTMT, EPS8L2, GNE, TKFC, SRSF9, EPAS1, SH3BP1, RAG2, MAP1LC3B2, DCDC2, LRP4, FERMT1, NEK10, TREM1, MALT1, SNAI1, MOK, METTL13, PIAS3, TMEM120B, PDSS2, KCTD19, TBC1D12, ODF2, SNX9, RYR1, FLT1, PHPT1, RUFY3, NRDE2, MAPT, TMOD2, KIF2A, WRAP73, SLC25A5, EGFR, RNF180, TARM1, ELK1, TUBA8, OR2AE1, NTRK3, PRKRA, HOMER2, DEFB106B, PIK3CG, HIF1AN, TGFBR2, HYAL2, KCNH1, SMARCC1, LIMK2, MAPRE1, MTMR2, EIPR1, NEURL3, VPS52, IL20RB, HSF1, DUOX1, TRPC3, IL22, OR8A1, CTH, ITGB1, PPP3R1, GSDME, GJC1, SULF2, TLE6, PSMD11, STYX, SLC9B2, IRAK1, TTN, TRIM8, SLC28A2, NACC2, LDHA, NPR1, PNRC1, EMC2, RORB, PTPRT, OCLN, HCK, ITCH, SREBF1, PAX6, UBE2H, SLC25A26, FAM162A, MCHR1, PSPC1, GRN, FEZ1, FGFR4, RAB11FIP3, NME1, KIF23, SLC10A6, TMEM63A, PLA2G2D, DYRK2, UCN, KRT1, FAP, TRIM46, EQTN, PTK7, HELT, DHRS7C, SHB, JCAD, PLG, POFUT2, MAP2K6, RIOK3, RPS8, SH2B2, GRAMD1B, NSG2, ELAPOR2, KIF20B, TREX1, GRM3, HDAC4, SDHB, LTBP1, GDPD2, PI4K2B, SFR1, DARS2, SCN1A, LTN1, NRG3, MRPL13, PLEKHM1, GNAZ, MRGBP, PALLD, SEPTIN7, PDE4D, HSF2, TNFRSF11A, DMPK, DOCK11, TAF11L8, GRK5, WIPF1, KCNMB1, RUNX1T1, NAIP, MAEL, DUSP3, RAB11A, FGF2, SPIRE1, OSBP2, SYK, TRAPPC13, GPRASP3, GRB10, IRX3, PARK7, SCNN1D, RAP2B, SPINT1, MLH1, EEF1AKMT4-ECE2, DEFB128, SHC1, ING1, RGCC, IQCN, KLF7, DHRS2, SPP1, SNF8, IFNL2, STBD1, MEF2A, ICA1, MYD88, TDRKH, DDX20, FOXP3, FGF17, QTRT2, FGF9, HIPK2, DMP1, MLXIPL, NUDT19, SRC, SMPD1, KAT2A, SLC16A2, MAP2, RUNX2, HCN4, LY9, MILR1, NSUN2, TIAM1, DDX59, H2AC18, DAB2IP, ZMPSTE24, HES7, PRSS56, HOXC9, MCRS1, DNAI3, SPHK1, PDK4, FGF21, KLHL15, PPP3CA, NEUROD1, HOXD4, SYNJ2BP, HAND2, HSBP1L1, IL13RA2, MYO6
